Paper: PMC12882627
Source: Rummagene, which extracts columns of genes from supplementary tables. Genes are given as human symbols even where the study used another organism, and not in the table's order.

Column: 13287_2026_4904_MOESM3_ESM.xlsx-Add_file_3-Additional_file_3_List_of_stem_cell_markers_used_for_overlap_analysis
Genes (49): ALPL ASCL1 BCL11B CD24 CD34 CD44 CUX1 CUX2 CXCR4 DCX EMX2 ENG EOMES EPCAM FOXO3 GFAP GLI1 GLI2 GLI3 HES1 HES3 HES5 ID4 ITGB1 KIT L1CAM MAP2 MCAM MKI67 MSI1 NANOG NCAM1 NES NGFR NR2F1 NT5E PAX6 PODXL POU5F1 PROM1 PTPRC SATB2 SOX1 SOX2 SOX5 TBR1 TERT THY1 VIM

Column: 13287_2026_4904_MOESM4_ESM.xlsx-Add_file_4-Additional_file_4_List_of_genes_specific_for_the_main_brain_cell_types
Genes (203): ABCA2 ABCC4 ABTB3 ACP7 ACSBG1 ADAMTSL1 ADGRV1 AKAIN1 ANGPTL7 ANO3 ATG4C ATP8B4 BMPR1B C10orf90 C8orf34 CACHD1 CAMK2A CARNS1 CBLN2 CDH22 CERCAM CHRM5 CLEC9A CLSTN2 CNDP1 CNTN2 CNTNAP3 COL11A1 COL24A1 COL28A1 COL4A5 COL5A3 COL9A1 CORO7-PAM16 CPNE4 CTNNA3 DCX DNAJC6 DOCK10 DOCK5 DPYD EGFL8 ENPP2 ENTPD3 EPHA4 ERMN EYA1 FAM124A FAM13C FBN3 FGF13 FGF20 FOXD3 FRYL FSTL4 FUT8 GABRG1 GALC GAP43 GFAP GLDN GLI3 GLIS3 GLRA2 GPC5 GPR149 GPR17 GPR31 GPR62 GREB1L GRIN2C GRIN3A GRIP1 HAPLN2 HPSE2 HSD17B3 HTR2A KCNH4 KCNK13 KCNV1 KIF6 KLHL1 LDB2 LGI4 LHFPL3 LPAR1 LRIG1 LRRC4C LRRN1 LUZP2 MAN2A1 MAP2 MAP6D1 MBP MCHR2 MEPE MLC1 MMP16 MOB3B MOBP MOG MPZ MUC22 MVB12B NCAN NELL2 NEUROD6 NHS NHSL1 NKAIN1 NT5DC1 NTSR2 NWD2 NXPH2 OLIG1 OPALIN OR14I1 OR1J2 OR1Q1 OR9A2 OTOF P2RY12 PAMR1 PCDH15 PDE1C PDE8A PHKA1 PIEZO2 PIP4K2A PIRT PLCL1 PLD1 PLEKHH1 PLP1 PLPP4 PRDM11 PRDM16 PRODH PRR5L PRRG1 PRUNE2 PSD2 PTCHD4 PTPRZ1 PXK RALYL RANBP3L RASGEF1C RNF182 RNF220 RYR3 S100B SCN7A SEMA5A SHTN1 SLAIN1 SLC1A2 SLC22A15 SLC35F4 SLC44A1 SLC5A11 SLC6A7 SLC7A10 SLCO1A2 SLCO1C1 SLCO3A1 SMIM35 SP9 ST18 STEAP1B STK32A SYNJ2 SYNPR TACR1 TBX18 TENM3 TESK2 THSD7B TJAP1 TLL1 TMEM144 TMEM235 TMEM63A TMTC2 TNR TRIM2 TRIM59 TRPC4 TRPV5 TTLL7 TUBB3 UGT8 UNC5C USP24 USP54 UST VAX1 VRK2 XCR1 XYLT1 ZNF189 ZNF385D ZNRF3
